Paper: PMC12343525
Source: Rummagene, which extracts columns of genes from supplementary tables. Genes are given as human symbols even where the study used another organism, and not in the table's order.

Column: Table_1.xlsx-gene_expression-Markers_by_using_RT-PCR
Genes (7): APEX1 BDNF GDNF IL10 IL6 NLRP3 TNFRSF1A
